Paper: PMC6497672
Source: Rummagene, which extracts columns of genes from supplementary tables. Genes are given as human symbols even where the study used another organism, and not in the table's order.

Column: 41598_2019_43322_MOESM2_ESM.docx-0-Gene_code
Caption: Supplementary dataset 1
Genes (8): SMTN TAGLN YWHAZ AIM2 TBP VIM ACTA2 CNN1
